Gene lists read by software from the paper's tables and supplementary files (Rummagene). Names were converted to human gene symbols, whatever the organism studied; row order is not kept.

Genes (1928): AARD, AASS, ABCA1, ABCC6, ABCC8, ABCG1, ABCG8, ABHD13, ABHD6, ABLIM2, ABR, ACAA2, ACACB, ACAD11, ACADS, ACAP1, ACAP3, ACAT1, ACBD6, ACE, ACOT11, ACSL5, ACSM3, ACTA2, ACTL9, ACTR3, ACTRT1, ACTRT2, ACYP2, ADAM23, ADAM9, ADAMTS1, ADAMTS14, ADAMTS17, ADAMTS2, ADAMTS20, ADAMTS3, ADAMTS7, ADAR, ADCY9, ADGRD1, ADGRE5, ADGRF5, ADGRL2, ADH5, ADH7, ADK, ADRA1D, AEN, AFAP1, AGAP2, AGFG2, AGO1, AGPAT2, AHR, AHSG, AKAP14, AKAP8L, AKIP1, AKNA, AKNAD1, ALDH1A3, ALDOB, ALG10B, ALG13, ALK, ALPK1, ALX1, AMBP, AMH, AMMECR1, ANAPC4, ANGPTL2, ANGPTL7, ANK3, ANKEF1, ANKRD13C, ANKRD27, ANKRD33B, ANKRD49, ANKRD50, ANO1, ANO10, ANO2, ANO3, ANO4, ANXA1, ANXA2, ANXA4, ANXA5, ANXA6, AOC3, AP1G2, APBB1, APEX2, APLP1, APOBR, AQP3, AQP8, AREL1, ARF3, ARF5, ARHGAP1, ARHGAP11A, ARHGAP26, ARHGAP27, ARHGAP44, ARHGAP8, ARHGDIG, ARHGEF26, ARHGEF39, ARHGEF6, ARID1B, ARID4A, ARID5A, ARID5B, ARL11, ARL13A, ARL13B, ARL2, ARL4D, ARL5B, ARL5C, ARL6IP5, ARPC4, ARPC5, ARPC5L, ARPIN, ARRB1, ARRDC1, ARSB, ASB13, ASB18, ASB4, ASB5, ASB8, ASH2L, ASL, ASPHD1, ASTN1, ASTN2, ASXL3, ATAD1, ATAT1, ATL3, ATOH8, ATP13A3, ATP1A1, ATP1B2, ATP2B1, ATP6AP2, ATP6V0A1, ATP6V0B, ATP6V1G2, ATP8B1, ATXN1L, ATXN7L1, AVL9, AVPI1, AWAT2, AXIN2, AZI2, AZIN2, B2M, B3GNT9, B4GALNT1, B4GALNT2, B4GALNT3, B4GALT2, BAG6, BAIAP2, BANF2, BAP1, BARX1, BASP1, BBS9, BBX, BCAR1, BCAS2, BCCIP, BCL10, BCL2L13, BCL6, BCL6B, BCORL1, BEND4, BEND7, BEST1, BEST3, BEX2, BFSP1, BICC1, BIK, BIN2, BIRC3, BLTP3A, BLVRB, BMP2K, BMP7, BNIPL, BOC, BOD1, BOK, BRAP, BRSK1, BST2, BTG2, BZW1, C1QBP, C1QL4, C3, CABS1, CACNA1A, CACNB2, CADM4, CADPS, CALCA, CALML3, CALML4, CALN1, CAMK2D, CAMK4, CAMKMT, CAMTA1, CAND2, CAPG, CAPN1, CAPN8, CAPNS1, CARF, CASP1, CASP2, CASP6, CASP8, CASR, CAST, CAV2, CBARP, CBLN1, CBY2, CCBE1, CCDC107, CCDC117, CCDC150, CCDC159, CCDC187, CCDC188, CCDC28A, CCDC42, CCDC51, CCDC68, CCDC74A, CCDC77, CCDC86, CCDC93, CCL1, CCL22, CCL5, CCND2, CCNJ, CCNK, CCNL2, CCRL2, CD200, CD302, CD33, CD63, CD81, CD99L2, CDC37, CDC37L1, CDC42, CDC42BPB, CDC73, CDCA5, CDH10, CDH11, CDH23, CDH26, CDH3, CDK15, CDK18, CDK5R1, CDK6, CEACAM20, CEBPB, CELF3, CELF5, CENPA, CENPN, CEP112, CEP250, CEP78, CERK, CETN3, CFAP184, CFAP45, CFAP54, CFAP74, CFAP77, CFHR1, CGNL1, CHAF1B, CHGA, CHIT1, CHMP4B, CHMP7, CHN1, CHP2, CHRAC1, CHRNA5, CHRNB2, CHRNB4, CHSY3, CHTF18, CIAO1, CIB2, CIMAP1B, CIMIP2A, CLASP2, CLDN11, CLDN15, CLDN3, CLDN4, CLDND1, CLINT1, CLIP2, CLIP3, CLMN, CLN5, CLN8, CLPS, CLVS2, CMIP, CMTM1, CMTM3, CNIH1, CNIH2, CNN3, CNP, COBL, COIL, COL11A1, COL1A2, COL23A1, COL4A1, COL4A5, COL5A1, COL5A3, COL7A1, COMMD9, COMT, COQ10A, COTL1, COX6A2, COX7B, COXFA4, CP, CPA2, CPAP, CPD, CPE, CPEB3, CPLX1, CPM, CPNE4, CPSF4L, CPVL, CR2, CRB3, CREB3, CRELD1, CRIM1, CRISPLD1, CRK, CRMP1, CRY2, CRYAB, CSE1L, CSF1R, CSMD1, CSPP1, CSRNP3, CST8, CSTB, CSTF2, CTAG2, CTDNEP1, CTDP1, CTSA, CTSB, CTSD, CTSL, CTSO, CTTN, CTTNBP2NL, CUEDC2, CUL4B, CXCL1, CYB561, CYB5R2, CYGB, CYLC1, CYP19A1, CYP20A1, CYTH3, DAB2, DACT3, DAD1, DAGLB, DAP, DBNDD1, DBP, DBT, DCAF17, DCAF4, DCAF5, DCLK1, DCTD, DCUN1D2, DCX, DDAH1, DDAH2, DDR1, DDX10, DDX19B, DDX3X, DDX3Y, DDX52, DDX56, DECR1, DEGS1, DENND3, DERL3, DGAT2, DGCR6, DGKK, DHFR, DHRS4, DHX35, DIP2A, DISC1, DLGAP4, DLL4, DLX5, DMAP1, DMRT2, DNAH6, DNAJB12, DNAJB5, DNAJB8, DNAJC14, DNAJC18, DNAJC25, DNAJC6, DNASE1L3, DNM2, DNTT, DOC2A, DOCK5, DOK4, DOK7, DPF3, DPH1, DPYSL5, DRC5, DRC7, DRP2, DSCC1, DSN1, DSP, DST, DSTN, DUS2, DUSP1, DUSP21, DUSP23, DUSP3, DUSP5, DYNC2I2, DYNLL1, DYNLT3, DYRK1B, DZANK1, DZIP1L, DZIP3, E2F1, E2F2, E2F5, EAF2, EBNA1BP2, EBP, EBPL, ECM1, ECT2, EDA, EDRF1, EED, EEF1AKMT1, EEFSEC, EEIG1, EFCAB12, EFCC1, EFNA5, EFNB2, EFR3A, EGF, EGFLAM, EGR1, EHBP1, EIF1B, EIF2B4, EIF3H, EIF4E, EIF4G1, EIF4H, EIF5, EIF5B, ELAC1, ELAVL2, ELAVL4, ELMO1, ELOVL5, EMB, EMC10, EMID1, EMILIN2, ENPP3, EP300, EPB41, EPB41L2, EPB41L4B, EPHB1, EPHX4, EPS15L1, EPS8, EPS8L3, EPYC, ERCC6L, ERGIC1, ERLN, ERMARD, ERN1, ERRFI1, ESD, ESR1, ESYT3, EVC2, EVPL, EZH1, F13A1, FABP12, FAIM, FAM110A, FAM131B, FAM131C, FAM13A, FAM13B, FAM161A, FAM168A, FAM168B, FAM181A, FAM185A, FAM193B, FAM20C, FAM227A, FAM234A, FAM47C, FAM50A, FAM50B, FAM53A, FAM78A, FAM8A1, FAN1, FANCC, FANCD2OS, FBLL1, FBRS, FBXL15, FBXO11, FBXO2, FBXO36, FBXO39, FBXO42, FBXO44, FCSK, FEM1B, FFAR4, FGD5, FGF18, FGFR1OP2, FHIP1B, FHL2, FKBP10, FKBP15, FLNC, FLT1, FLYWCH1, FMNL1, FNDC3B, FNDC8, FOLR1, FOSL2, FOXD2, FOXP1, FOXP4, FRAT2, FREM2, FRG1, FRY, FRYL, FRZB, FSCB, FSCN3, FST, FUBP3, FUNDC2, FXYD2, FXYD5, FYCO1, FZD1, FZD7, FZD9, GAB1, GABBR2, GABPB1, GABRA5, GAD2, GADD45A, GADD45B, GALNS, GALNT10, GALNT18, GARIN1A, GARIN1B, GARIN3, GARIN5B, GATA2, GATM, GBE1, GBP2, GCC2, GCK, GCSH, GDF7, GDPD1, GGA2, GGA3, GGH, GGT7, GID8, GIMAP6, GINM1, GJA1, GLB1L3, GLRX2, GLT6D1, GMDS, GML, GMPR, GNAQ, GNAT2, GNB2, GNL3, GNS, GOLGB1, GOLIM4, GOLM2, GOLT1B, GOSR2, GOT1L1, GPAT4, GPATCH11, GPD1, GPHN, GPKOW, GPR107, GPR135, GPR146, GPR15, GPR153, GPR157, GPR27, GPR3, GPR88, GPX1, GPX6, GRAP2, GRB10, GRIA1, GRIA3, GRINA, GRIPAP1, GRM1, GRM2, GRN, GSDMD, GSG1, GSK3B, GSTM2, GTPBP2, GUCA2A, GUK1, GULP1, H1-4, H1-6, H2AB3, H2AC21, H4C9, H6PD, HAS1, HCFC2, HCN4, HDAC11, HDAC4, HDAC6, HDAC9, HDDC3, HDHD3, HELQ, HERPUD1, HES1, HESX1, HEXB, HEXIM2, HEY2, HGFAC, HGSNAT, HHEX, HHIPL2, HINT2, HIPK1, HIPK3, HIVEP3, HK1, HK2, HMBS, HMCES, HMGCL, HMGN1, HMGXB4, HNRNPH2, HNRNPUL1, HOMER3, HOXB9, HPS5, HS1BP3, HSD17B11, HSD17B12, HSD17B7, HSDL2, HSPA12B, HTRA1, HUNK, HYAL2, HYAL4, HYDIN, HYI, ID2, IDH1, IDH3G, IFIH1, IFNGR2, IFT54, IGFBP3, IGIP, IGSF11, IGSF9, IK, IKZF4, IL10RB, IL12RB1, IL16, IL17RA, IL20RA, ILDR2, IMP3, IMPACT, INF2, ING1, ING3, ING5, INHBA, INO80D, INSC, INSIG1, INSR, INTS10, IPO7, IPO9, IQCF3, IQGAP2, IRAK1, IRF1, IRF2BPL, IRF4, IRF6, IRS4, IRX2, ISG20L2, ISOC1, ITFG1, ITGA6, ITGA9, ITGAV, ITGAX, ITGB5, ITIH2, ITM2A, ITM2B, ITM2C, ITPK1, ITPKA, ITPKB, ITPKC, IZUMO1, JAK3, JAM2, JMJD6, JPH1, JPH4, JUN, KAZALD1, KBTBD2, KBTBD7, KCNAB3, KCNB1, KCND1, KCND3, KCNG1, KCNG3, KCNH8, KCNIP2, KCNIP4, KCNK2, KCNN4, KCNQ2, KCNQ4, KCNU1, KCTD10, KCTD20, KCTD3, KCTD6, KDM4A, KDR, KIF13B, KIF18B, KIF1A, KIF1C, KIF26B, KIFC1, KIFC3, KLF10, KLF17, KLF6, KLF7, KLF9, KLHDC7A, KLHDC7B, KLHDC8B, KLHL12, KLHL3, KLHL31, KLHL32, KLK1, KLKB1, KLRG1, KLRG2, KMT2B, KNSTRN, KPTN, KREMEN1, KRT73, KRT77, KRT80, KRTAP24-1, KRTAP26-1, KYAT3, L2HGDH, L3MBTL2, L3MBTL3, LAMA1, LAMB2, LAMC1, LAMC2, LAPTM4B, LAPTM5, LARS1, LATS1, LATS2, LAX1, LBH, LCK, LCN2, LCP1, LDHB, LDHD, LELP1, LENG1, LEO1, LETMD1, LFNG, LGALS12, LGALS8, LGALS9, LGI4, LGMN, LHX1, LHX3, LHX8, LIFR, LILRA5, LIMK2, LINS1, LIPA, LIPE, LIPH, LITAF, LIX1L, LMNB1, LMNTD1, LMNTD2, LMO4, LONP1, LOX, LOXL1, LPCAT1, LPIN1, LPIN2, LPP, LRCH1, LRG1, LRGUK, LRP12, LRP2BP, LRP5, LRP8, LRRC10B, LRRC17, LRRC2, LRRC3, LRRC52, LRRC57, LRRC58, LRRC59, LRRC73, LRRIQ4, LSR, LTBP1, LTC4S, LUM, LY6E, LYPD8, LYRM4, LYSET, MAF, MAFF, MAGEF1, MAML1, MANF, MAP2K7, MAP3K9, MAP6, MAP7, MAPK10, MAPK11, MAPK6, MAPK7, MAPKAPK2, MAPRE1, MARVELD2, MAS1, MAST3, MAT2B, MATK, MAZ, MBD2, MBD4, MBD5, MCC, MCF2L, MCM7, MCU, MDC1, MECP2, MED12, MED12L, MED27, MEGF9, MEIS3, MEP1A, METTL9, MFGE8, MFSD6L, MGAM, MGARP, MGAT4B, MGAT5, MGP, MGST1, MICAL2, MICAL3, MICALL1, MID2, MIEF1, MIMS2, MISP, MLXIPL, MMACHC, MMP17, MMP28, MMS19, MNX1, MOCOS, MORF4L2, MORN4, MPDU1, MPDZ, MPHOSPH9, MPND, MPPE1, MR1, MRGBP, MROH8, MROH9, MRPL52, MRPS12, MRPS14, MRPS2, MSANTD1, MSH5, MSI1, MSL3, MSRA, MSRB1, MSS51, MTCH1, MTFR1L, MTFR2, MTMR3, MTMR7, MTSS1, MTUS1, MUC2, MUC4, MUC6, MVP, MXD3, MXRA8, MYBL2, MYDGF, MYH1, MYL1, MYL11, MYL12A, MYL3, MYNN, MYO15B, MYO18B, MYO1C, MYO3A, MYOCD, MYOM2, MYOZ2, MZB1, NAALAD2, NABP1, NALF1, NANS, NAP1L2, NAPA, NAPRT, NAT8, NAV1, NBEA, NBN, NCAPG2, NCF4, NCOR2, NCS1, NDFIP1, NDFIP2, NDUFA6, NDUFB11, NECAB1, NECAB3, NEIL3, NEK10, NEK7, NEK9, NEUROG1, NFATC1, NFIL3, NFKB2, NFKBIA, NGRN, NHEJ1, NHERF1, NHP2, NIBAN2, NID1, NIM1K, NINJ1, NIPAL3, NIT1, NKAIN3, NKIRAS1, NMD3, NMRK1, NOP56, NOS1, NOS1AP, NOTCH1, NOVA2, NOXRED1, NPAT, NPB, NPHP3, NPL, NPR3, NPTN, NPTX2, NR1D1, NR2E1, NR4A3, NRARP, NRIP3, NRXN2, NSMAF, NSRP1, NT5C1A, NT5E, NTN4, NUAK1, NUCKS1, NUDC, NUFIP1, NXNL2, NXPE4, OAT, OCM, ODF1, ODF2, OLAH, OLFM1, OLIG1, ONECUT2, OPRD1, OPRL1, ORC1, ORMDL3, OSBPL10, OSBPL6, OSGEPL1, OSGIN1, OSMR, OTUD3, OTUD5, OTUD6B, OVGP1, OXA1L, OXCT1, P2RX4, P2RX7, P2RY2, P4HA2, PABIR3, PABPC1L, PADI1, PADI2, PAICS, PAIP2, PAK4, PALLD, PAN3, PANK2, PAPOLA, PAPPA, PAPPA2, PAQR5, PARM1, PARP12, PARP9, PARVA, PARVB, PATZ1, PAX3, PBDC1, PCDH10, PCDH17, PCDH7, PCDH9, PCDHB1, PCDHB4, PCDHB6, PCGF1, PCSK2, PCSK4, PCTP, PCYT1A, PCYT1B, PDCD4, PDE2A, PDE3B, PDE6A, PDE6D, PDGFA, PDGFC, PDGFD, PDHA1, PDIA5, PDILT, PDK3, PDK4, PDP1, PDPN, PDZD8, PDZK1, PENK, PEX12, PEX5L, PFKFB1, PFKFB3, PFN1, PGAP2, PGBD1, PGLYRP3, PGM1, PHACTR1, PHC1, PHF19, PHF20, PHF21B, PHF3, PHLDA3, PIEZO2, PIK3AP1, PIK3CB, PIK3CG, PIK3IP1, PIM1, PIM3, PIP5K1B, PIP5KL1, PJA2, PKM, PKP1, PKP3, PLA2G10, PLA2G12A, PLA2G6, PLAGL2, PLAT, PLBD2, PLCE1, PLCL1, PLCXD2, PLD1, PLEKHA3, PLEKHN1, PLEKHO1, PLEKHO2, PLN, PLOD2, PLPP1, PLPPR2, PLTP, PLXNB1, PNLIP, PNMT, PNPLA3, PNPLA7, PNPLA8, POC5, PODN, PODXL, POGK, POLDIP2, POLH, POLR1D, POLR1E, POLR2B, POLR2I, POPDC1, POU6F2, PP2D1, PPARG, PPEF1, PPIG, PPIL4, PPM1A, PPM1F, PPM1H, PPM1J, PPP1R17, PPP1R18, PPP1R21, PPP1R3A, PPP1R3E, PPP1R42, PPP1R8, PPP2R1B, PPP2R2B, PPP2R5B, PPP3CB, PPRC1, PRAME, PRAMEF12, PRDX2, PRELP, PRKAR2A, PRKCD, PRKCG, PRKCQ, PRKG1, PRM2, PROC, PROCA1, PROX1, PRPF3, PRPH, PRPSAP1, PRR14L, PRR22, PRR3, PRR30, PRR32, PRR5, PRRC2A, PRSS35, PRSS37, PRSS55, PSAP, PSAT1, PSD4, PSEN2, PSMA7, PSMD10, PSMD5, PSMD9, PSME3, PSMF1, PSTPIP1, PTCD2, PTCHD1, PTGES2, PTGR1, PTK2B, PTOV1, PTPN11, PTPN14, PTPN7, PTPRD, PTPRN2, PTPRS, PUF60, PWWP2A, PXDC1, PYGM, PYHIN1, PYM1, PYROXD1, RAB11FIP4, RAB1A, RAB36, RAB3B, RAB3D, RABGEF1, RAD51B, RAD9A, RALB, RAMP1, RANGAP1, RAPGEF2, RARB, RASA3, RASA4, RASAL1, RASD1, RASGEF1C, RASL10A, RASSF8, RBBP9, RBM43, RBM47, RBP1, RBPMS, RBPMS2, RCN1, RCOR2, RDH10, REC8, REEP3, REEP5, RELL1, REXO4, RFC2, RFC4, RFX3, RFX4, RFX6, RGS2, RGS22, RGS4, RGS6, RHEB, RHEBL1, RHOC, RHOG, RHOH, RHOQ, RHOU, RIBC1, RIIAD1, RIMBP2, RLIM, RMI1, RMND5A, RMND5B, RND2, RND3, RNF115, RNF122, RNF138, RNF144A, RNF166, RNF167, RNF208, RNF214, RNF25, RNF4, RNF44, ROBO1, ROBO3, ROR2, RPF1, RPF2, RPH3A, RPH3AL, RPL7L1, RPRD2, RPS2, RPS6KA1, RPS6KA6, RRAD, RRAGA, RRAGD, RRM2B, RRP1, RRP36, RSPH14, RSU1, RTCA, RTKN2, RTN2, RTN4RL2, RTP2, RUMY1, RUNDC3B, RWDD3, RXFP4, S100A10, S100A13, SACK1A, SACS, SAG, SAP30L, SART3, SAT1, SAT2, SATB2, SATL1, SCAMP3, SCG2, SCIN, SCML2, SCOC, SDC2, SDC4, SDE2, SDF2, SDSL, SEC14L2, SEC14L3, SEC24A, SEC31A, SEL1L3, SEMA3G, SEMA4F, SEMA7A, SENP5, SERINC2, SERP2, SERPINA5, SERPINA9, SERPINB7, SERPINE2, SERPINH1, SERTAD4, SESN1, SF3A2, SFTPA1, SGCB, SGMS1, SGMS2, SH2B2, SH3BGR, SH3BGRL3, SH3GL3, SH3TC2, SHB, SHBG, SHMT1, SIDT1, SIK1, SIN3A, SIPA1L3, SIRT2, SIX4, SKI, SLAMF9, SLC11A2, SLC16A2, SLC16A7, SLC17A5, SLC17A9, SLC18A3, SLC18B1, SLC22A23, SLC24A5, SLC25A18, SLC25A3, SLC25A30, SLC25A37, SLC25A38, SLC25A46, SLC25A47, SLC25A48, SLC26A9, SLC2A10, SLC30A4, SLC34A2, SLC35A1, SLC35A2, SLC35A5, SLC35B3, SLC35E1, SLC35G3, SLC36A3, SLC38A9, SLC40A1, SLC44A2, SLC47A1, SLC4A1, SLC4A11, SLC4A3, SLC51A, SLC52A3, SLC5A5, SLC66A2, SLC6A16, SLC6A8, SLC75A1, SLC7A14, SLC7A2, SLC7A5, SLC7A6, SLC8B1, SLIT3, SLN, SLX9, SMAD3, SMARCC1, SMG7, SMIM10L2A, SMNDC1, SMOC1, SMOC2, SMOX, SMPD3, SMU1, SMYD2, SNAI2, SNED1, SNRNP40, SNRPA1, SNRPC, SNTB1, SNTB2, SNTG1, SNTG2, SNX10, SNX18, SNX21, SNX3, SNX4, SNX7, SNX8, SOBP, SORCS3, SOX10, SOX3, SOX9, SPACA4, SPACA5, SPAG16, SPARC, SPATA18, SPATA2, SPATA20, SPATA3, SPATC1, SPATS1, SPECC1, SPEM1, SPHK2, SPHKAP, SPI1, SPIN1, SPMAP2L, SPMIP9, SPP1, SPPL2A, SPPL2B, SPRED1, SPRED2, SPRY4, SRD5A1, SREK1IP1, SRF, SRFBP1, SRI, SRPK2, SRSF1, SRXN1, SS18L1, SSR4, SSTR3, ST3GAL1, STAG2, STARD5, STAT3, STING1, STK26, STK31, STK36, STMND1, STX2, STX3, STX7, SULF2, SULT1A1, SUMO3, SUN3, SUV39H1, SYCE2, SYCE3, SYK, SYNGR1, SYNPO2L, SYT12, SYTL5, TAB2, TADA3, TAF5L, TAF8, TAF9B, TALDO1, TARM1, TARS3, TBC1D20, TBC1D22B, TBC1D25, TBC1D2B, TBC1D4, TBC1D9, TBC1D9B, TBX1, TBX4, TCEAL3, TCF25, TECR, TEF, TENM3, TERB2, TEX13A, TEX264, TEX30, TEX9, TFAM, TFDP2, TFR2, TGFB1I1, TGFBI, TGFBR3, TGIF1, TGM2, TGS1, THAP2, THAP6, THBD, THBS2, THG1L, THSD7B, THUMPD1, THUMPD2, TIGAR, TIMM17B, TIMM9, TIMP1, TIMP2, TIMP4, TIPRL, TK1, TLE3, TLE5, TLL1, TLN1, TLN2, TM2D2, TM4SF4, TM4SF5, TMC3, TMC6, TMC7, TMEM130, TMEM131, TMEM151A, TMEM17, TMEM176A, TMEM176B, TMEM179, TMEM18, TMEM184A, TMEM184C, TMEM192, TMEM198, TMEM217, TMEM222, TMEM237, TMEM43, TMEM50A, TMEM51, TMEM53, TMEM65, TMEM74B, TMEM82, TMEM9, TMEM95, TMPRSS2, TMSB4X, TMT1B, TMTC3, TMX4, TNFRSF12A, TNFRSF13C, TNFRSF19, TNFRSF1A, TNFRSF1B, TNFRSF21, TNFSF13B, TNIP1, TNKS, TNKS2, TNNI1, TNP1, TNPO1, TNS3, TNS4, TOMM34, TOPBP1, TOR1AIP1, TOX2, TPD52, TPK1, TPM1, TPPP2, TPRA1, TRABD, TRAM1L1, TRAPPC10, TRH, TRIAP1, TRIM52, TRIM54, TRIM66, TRIM71, TRIP6, TROAP, TRPV5, TSGA10, TSPAN14, TSPAN15, TSPAN17, TSPAN3, TSPAN31, TSPAN4, TSSC4, TSSK3, TTC1, TTC19, TTC23, TTC24, TTC33, TTC39A, TTC39B, TTC6, TTLL1, TTLL10, TTLL3, TTYH1, TTYH2, TTYH3, TUB, TUBB3, TUBG2, TULP1, TYW5, UBA1, UBAP2, UBASH3A, UBASH3B, UBE2L6, UBE2M, UBE3C, UBIAD1, UBL4B, UBP1, UBQLNL, UBTD2, UBXN10, UBXN8, UFC1, UNC5A, UNC5B, UNC5CL, UNC93A, UPF3B, UPRT, UQCC5, UQCRFS1, URB2, URGCP, USP12, USP15, USP53, UTF1, UTRN, UTS2B, VAMP8, VARS1, VASP, VCL, VEZF1, VGF, VHL, VIL1, VIM, VPS37B, VPS45, VPS4A, VPS4B, VSIG1, VSIG10, VSIG8, VSTM2A, VWA3A, VWA5A, WASF3, WDR12, WDR20, WDR45B, WDR53, WDR7, WDR90, WHAMM, WIPI1, WNK3, WNK4, WNT4, WNT5B, WRAP53, WRNIP1, WSB1, WSB2, WWP2, WWTR1, XIRP2, XPNPEP1, XRCC4, XRCC6, XYLT1, YEATS2, YIPF6, YOD1, YTHDC2, ZBED4, ZBTB25, ZBTB6, ZBTB7B, ZBTB7C, ZBTB8A, ZC3H12C, ZC3H12D, ZCCHC12, ZCCHC13, ZCCHC17, ZDHHC20, ZDHHC9, ZFAND2B, ZFC3H1, ZFP36L2, ZFP57, ZFP92, ZKSCAN1, ZKSCAN3, ZMIZ1, ZMYM5, ZMYND12, ZMYND19, ZMYND8, ZSCAN12, ZSCAN2, ZSCAN5B, ZSWIM5, ZSWIM6, ZXDB, ZYX
Column: 41598_2022_25826_MOESM12_ESM.xlsx-diff_p_0_05_8weeks-Ensembl_GeneID
Caption: The total number of differentially expressed genes (DEGs) in the **3**  Supplementary Table 3

Paper: PMC9744869 (part 1 of 4)
